Paper: PMC12575734 (part 2 of 2)
Source: Rummagene, which extracts columns of genes from supplementary tables. Genes are given as human symbols even where the study used another organism, and not in the table's order.

Column: 41598_2025_21969_MOESM1_ESM.xlsx-Table_S12-Unnamed_1
Genes (1415): A2M, ABCB10, ABCC1, ABCD2, ABCF1, ABCF3, ABI3, ABL1, ABL2, ACTB, ACTR2, ACTR3, ACVR2A, ADA, ADAM10, ADAM15, ADAM8, ADAM9, ADAMTS5, ADAR, ADCY7, ADD1, ADGRE1, ADGRE2, ADGRE5, ADGRG3, ADM, ADORA2A, ADSS2, AHR, AHSP, AIF1, AIM2, AIMP1, AKAP17A, AKIRIN1, AKIRIN2, AKNA, AKT1, ALAS2, ALCAM, ALOX5, ALOX5AP, ALS2, ANGPT1, ANKHD1, ANKRD17, ANO6, ANXA1, ANXA3, AP1G1, AP1S1, AP3B1, APBB1IP, APIP, APOBEC3A, APOBEC3C, APOBEC3G, APOBEC3H, APOL1, APOL2, APOL3, APP, AQP3, AREL1, ARF1, ARG1, ARHGEF2, ARID1A, ARID4A, ARID5A, ARL8B, ARRB2, ASCL2, ASH1L, ATAD3A, ATF2, ATG12, ATG16L1, ATG7, ATP11C, ATP1B1, ATP5IF1, ATP7A, AUP1, AZU1, B2M, B4GALT1, BACH2, BAD, BAG6, BAK1, BANF1, BANK1, BAP1, BATF, BAX, BCL11B, BCL2, BCL2L1, BCL2L11, BCL3, BCL6, BCR, BECN1, BID, BIRC2, BIRC3, BLNK, BLOC1S6, BMI1, BNIP3L, BPGM, BPI, BRCC3, BRD1, BRD2, BRD4, BRD7, BSG, BST1, BST2, BTK, BTLA, BTN2A1, BTN3A1, BTN3A3, BTNL3, C1QA, C1QBP, C1QC, C1QTNF3, C1RL, C5AR1, C9orf72, CACTIN, CALCOCO2, CALM1, CALR, CAMK4, CAMLG, CAMP, CARD8, CASP1, CASP3, CASP4, CASP7, CASP8, CBL, CCDC88B, CCL5, CCN3, CCNB2, CCND3, CCR1, CCR2, CCR6, CCR7, CCT5, CD14, CD151, CD160, CD163, CD164, CD180, CD1C, CD1D, CD1E, CD2, CD22, CD244, CD247, CD274, CD28, CD300A, CD300C, CD300E, CD300LB, CD320, CD36, CD38, CD3D, CD3E, CD3G, CD4, CD40, CD44, CD46, CD47, CD48, CD5, CD55, CD58, CD59, CD6, CD68, CD7, CD74, CD79A, CD79B, CD81, CD83, CD86, CD8A, CD8B, CD9, CD93, CD96, CD99, CD99L2, CDC37, CDC42EP2, CDK5RAP3, CDK6, CEACAM1, CEACAM3, CEACAM4, CEACAM8, CEBPB, CEBPE, CEBPG, CELF1, CERT1, CFD, CFL1, CFLAR, CFP, CGAS, CHMP3, CHMP5, CHST2, CHUK, CIB1, CIITA, CITED2, CKLF, CLC, CLEC10A, CLEC1B, CLEC4A, CLEC4D, CLEC4E, CLEC7A, CLPB, CLPTM1, CLU, CMKLR1, CMTM3, CMTM7, CNIH1, CNN2, CNOT7, CNPY3, COMT, CORO1A, COTL1, CPTP, CR1, CR1L, CRCP, CREB1, CREB3, CREBBP, CREBZF, CRIP1, CRISP3, CRKL, CRTAM, CRTC3, CSF1R, CSF2RB, CSF3R, CSK, CSNK1A1, CST3, CTNNB1, CTNNBL1, CTSC, CTSD, CTSF, CTSH, CTSL, CTSS, CTSW, CUEDC2, CUL3, CUL4A, CX3CR1, CXCL10, CXCL16, CXCL3, CXCL5, CXCR1, CXCR2, CXCR3, CXCR4, CXCR5, CYBA, CYBB, CYLD, CYREN, CYSLTR1, DAGLB, DAPK1, DBNL, DCAF12, DCAF15, DCLRE1C, DDIT4, DDOST, DDT, DDX1, DDX17, DDX21, DDX3X, DDX56, DDX60, DDX60L, DEFA1, DEFA1B, DEFA3, DEFA4, DGKZ, DHPS, DHX15, DHX36, DHX58, DMTN, DNAJA3, DNAJB9, DNAJC3, DNASE1, DNASE1L3, DNASE2, DNM1L, DNM2, DOCK11, DPP8, DROSHA, DTX3L, DUS2, DUSP1, DUSP22, DYRK3, DYSF, EBAG9, ECSIT, EEF1G, EEIG1, EIF2AK1, EIF2AK2, EIF2AK4, EIF2B1, EIF2B2, EIF2B4, EIF4E2, EIF4G1, EIF5A, EIF6, ELANE, ELF1, ELMOD2, EMILIN2, ENDOD1, ENO1, EOMES, EP300, EPB42, EPHB6, EPRS1, ERAP1, ERAP2, ERCC1, ERCC2, ETS1, EVI2B, EXO1, EXOC1, EXOSC3, EXOSC4, EXOSC5, EXOSC6, EZR, F2R, FADD, FANCA, FASN, FAXDC2, FBXO38, FBXO7, FBXO9, FBXW7, FCAR, FCER1A, FCER1G, FCGR1A, FCGR2A, FCGR3A, FCGR3B, FCGRT, FCMR, FCN1, FCRL3, FCRLB, FECH, FEM1A, FERRY3, FES, FFAR2, FGL2, FGR, FKBP1A, FLNB, FLOT1, FLOT2, FLVCR1, FMR1, FOS, FOSL2, FOXO3, FPR1, FPR2, FTH1, FURIN, FUT7, FXR1, FYB1, FYN, G6PD, GAB2, GABPA, GAPDH, GATA1, GBA1, GCH1, GCSAM, GFER, GGT1, GNL1, GNLY, GOLPH3, GPER1, GPI, GPR108, GPR171, GPR18, GPR183, GPR65, GPS2, GPSM3, GPX1, GRAMD4, GRB2, GRN, GSDMD, GSN, GSTP1, GTF2F1, GTPBP1, GZMA, GZMB, GZMM, H2BC10, H2BC11, H2BC12, H2BC21, H2BC4, H2BC6, H2BC7, H2BC8, H4C1, H4C13, H4C14, H4C2, H4C3, H4C4, H4C6, H4C9, HCAR2, HCK, HCLS1, HCST, HDAC4, HDAC6, HDAC9, HEATR3, HELLS, HERC5, HES1, HEXIM1, HHEX, HIF1A, HIPK2, HK1, HLA-A, HLA-B, HLA-C, HLA-DMA, HLA-DMB, HLA-DOA, HLA-DPA1, HLA-DPB1, HLA-DQA1, HLA-DQB1, HLA-DRA, HLA-DRB1, HLA-DRB5, HLA-E, HLA-F, HLX, HMCES, HMGB1, HMGB2, HMGB3, HMGN2, HMOX1, HNRNPA0, HNRNPUL1, HP, HPRT1, HRAS, HRH2, HSCB, HSP90AA1, HSPA1A, HSPA1B, HSPA8, HSPB1, HSPD1, HSPH1, ICAM1, ID2, IDE, IER3, IFI16, IFI27, IFI30, IFI35, IFI44, IFI44L, IFI6, IFIH1, IFIT1, IFIT2, IFIT3, IFIT5, IFITM1, IFITM2, IFITM3, IFNAR1, IFNAR2, IFNG, IFNGR1, IFNGR2, IFNLR1, IGBP1, IGFBP2, IGSF6, IKBKB, IKBKE, IKBKG, IKZF1, IKZF3, IL10RA, IL10RB, IL12RB1, IL15, IL16, IL17RA, IL18BP, IL18RAP, IL1B, IL1R1, IL1R2, IL1RN, IL21R, IL27RA, IL2RB, IL2RG, IL32, IL4R, IL5RA, IL6R, IL7R, ILF3, ILRUN, INPP5D, IPO5, IPO7, IRAK1, IRAK3, IREB2, IRF1, IRF2BP2, IRF3, IRF4, IRF7, IRF9, IRS2, ISG15, ISG20, ITCH, ITFG2, ITGA2B, ITGA4, ITGA6, ITGAL, ITGAX, ITGB1, ITGB2, ITGB7, ITGB8, ITK, ITM2A, ITPKB, IVNS1ABP, JAK1, JAK2, JAM3, JAML, JARID2, JCHAIN, JMJD6, JUNB, KARS1, KAT5, KAT6A, KCNQ1, KDELR1, KDM4D, KDM6B, KHDRBS1, KLF10, KLF13, KLF2, KLF4, KLHL6, KLRB1, KLRD1, KLRG1, KLRK1, KRT1, KYNU, L3MBTL3, LAIR1, LAMP1, LAMP2, LAMTOR5, LAPTM5, LAT, LAT2, LAX1, LCK, LCN2, LCP1, LCP2, LDLR, LEF1, LEPR, LFNG, LGALS1, LGALS2, LGALS3, LGALS3BP, LGALS8, LGALS9, LIG4, LILRA1, LILRA2, LILRA5, LILRA6, LILRB2, LILRB3, LILRB4, LIME1, LIMK1, LIPA, LITAF, LMBR1L, LMO4, LNPEP, LOC102723407, LOX, LPCAT3, LPXN, LRCH1, LRCH4, LRP1, LRRC14, LRRC8A, LRRK2, LSM14A, LSP1, LST1, LTB, LTB4R, LTBR, LTF, LY75, LY86, LY9, LY96, LYL1, LYPLAL1, LYST, LYZ, MACIR, MAD1L1, MAD2L2, MAFB, MAP2K1, MAP2K2, MAP2K3, MAP2K4, MAP2K7, MAP3K1, MAP3K14, MAP3K20, MAP3K5, MAP3K7, MAP3K8, MAP4K2, MAPK1, MAPK13, MAPK14, MAPK3, MAPK9, MAPKAPK2, MAPKAPK3, MARCHF1, MARCHF2, MARCHF7, MARCHF8, MARCO, MATR3, MAVS, MBP, MCOLN1, MEAF6, MECP2, MED1, MED23, MEFV, METRNL, MFNG, MFSD6, MGLL, MGST2, MIA3, MICU1, MIF, MILR1, MIMS2, MLH1, MLKL, MMP25, MMP8, MMP9, MNDA, MORC3, MOSPD2, MOV10, MPEG1, MPIG6B, MPO, MPP1, MR1, MRC1, MS4A1, MSH3, MSN, MSRB1, MTOR, MTURN, MUL1, MX1, MX2, MYD88, MYH9, MYO18A, MYO1G, MZB1, N4BP1, N4BP3, NAGK, NAIP, NCAPG2, NCAPH2, NCBP1, NCBP3, NCF1, NCF2, NCK1, NCK2, NCKAP1L, NCR3, NDFIP1, NDRG1, NDST1, NDST2, NDUFAF4, NECTIN2, NEK7, NEMP1, NFAM1, NFATC2, NFATC3, NFE2L2, NFIL3, NFKB1, NFKB2, NFKBIA, NFKBIB, NFKBIZ, NFX1, NHEJ1, NINJ1, NKAP, NKG7, NKIRAS2, NLRC3, NLRC4, NLRC5, NLRP1, NLRP12, NLRP3, NMB, NME2, NMI, NOD1, NONO, NOP53, NOTCH2, NPC2, NR1D2, NR1H2, NR3C1, NR4A1, NRROS, NT5C2, NT5C3A, NUB1, OAS1, OAS2, OAS3, OASL, ODC1, OPTN, ORM2, OSCAR, OSM, OTUB1, OTULIN, OXSR1, P2RX1, P2RY11, PACS1, PADI2, PADI4, PAF1, PAFAH1B1, PAG1, PAK1, PAK2, PARK7, PARP1, PARP14, PARP3, PARP4, PARP9, PATZ1, PAX5, PAXIP1, PBK, PBX1, PBXIP1, PCBP2, PCID2, PDCD1LG2, PDCD4, PDE12, PDE4B, PDE4D, PDE5A, PDGFB, PDIA3, PDPK1, PELI1, PER1, PF4, PF4V1, PGLYRP1, PHB1, PHB2, PHPT1, PI3, PIK3AP1, PIK3CA, PIK3CB, PIK3CD, PIK3R5, PIM1, PIM2, PIP5K1C, PITHD1, PJA2, PKN1, PKNOX1, PLA2G4A, PLAA, PLAC8, PLCG1, PLD3, PLD4, PLEC, PLEKHA1, PLEKHM2, PLPP6, PLSCR1, PLVAP, PMAIP1, PML, PNMA1, PNP, POLL, POLQ, POLR3A, POLR3D, POLR3E, POLR3H, POU2AF1, POU2F2, PPARA, PPARD, PPBP, PPIA, PPIB, PPM1B, PPP1R11, PPP1R14B, PPP2R1A, PPP2R3C, PPP3CA, PPP3CB, PPP6C, PQBP1, PRAM1, PRDM1, PRDX1, PRDX2, PRDX5, PRELID1, PREX1, PRF1, PRKAR1A, PRKCB, PRKCD, PRKCE, PRKCH, PRKCQ, PRKDC, PRKRA, PRMT1, PRMT6, PRNP, PROK2, PRTN3, PSEN1, PSMA1, PSMA2, PSMA6, PSMB10, PSMB4, PSMB8, PSMB9, PSME1, PSPC1, PTAFR, PTBP3, PTGDR2, PTGDS, PTGER2, PTGFR, PTK2B, PTMS, PTPN1, PTPN2, PTPN6, PTPRC, PTPRCAP, PTPRJ, PTPRS, PUM1, PURA, PURB, PVR, PYCARD, PYHIN1, QKI, RAB10, RAB14, RAB1A, RAB20, RAB27A, RAB29, RAB2B, RAB32, RAB34, RAB35, RAB43, RAB4A, RAB5B, RAB6A, RAB8B, RAC1, RAC2, RACGAP1, RAF1, RAPGEF1, RARA, RARG, RASAL3, RASSF2, RB1, RBCK1, RBFOX2, RBM14, RBM47, RBPJ, RBX1, RC3H2, RCOR1, REL, RELA, RELB, RFPL2, RFTN1, RFX1, RGCC, RHBDF2, RHOA, RHOH, RICTOR, RIF1, RIGI, RIN3, RIOK3, RIPK2, RIPK3, RIPOR2, RNASE2, RNASE3, RNASE6, RNASEL, RNASET2, RNF125, RNF166, RNF168, RNF185, RNF19B, RNF213, RNF216, RNF26, RNF34, RNF41, RNF8, ROCK1, ROMO1, RORA, RORC, RPL13A, RPL22, RPL30, RPL39, RPS14, RPS15A, RPS19, RPS24, RPS3, RPS6KA3, RPS6KA4, RPS6KA5, RRP1B, RSAD2, RTN4, RTP4, RUBCN, RUNX1, RUNX2, RUNX3, S100A12, S100A8, S100A9, S1PR1, S1PR3, S1PR4, SAMD9, SAMHD1, SAMSN1, SAP30BP, SAR1B, SART1, SASH3, SBNO2, SCAP, SCIMP, SCYL1, SCYL3, SDC4, SEC14L1, SECTM1, SEH1L, SELENOK, SELL, SELP, SEMA4A, SEMA4D, SENP7, SERINC3, SERINC5, SERPINA1, SERPINB9, SERPINE1, SERPING1, SETD6, SFPQ, SFXN1, SH2B2, SH2B3, SH2D2A, SH3KBP1, SHARPIN, SHC1, SHLD1, SIGIRR, SIGLEC1, SIGLEC10, SIN3A, SIPA1, SIRPA, SIRPB1, SIRT1, SIRT2, SIVA1, SKAP1, SKAP2, SLA2, SLAMF1, SLAMF6, SLAMF7, SLAMF8, SLC11A1, SLC15A4, SLC1A5, SLC25A40, SLC25A5, SLC26A6, SLC30A1, SLC39A7, SLC40A1, SLC4A1, SLC4A2, SLC7A1, SLC8B1, SLC9B2, SLFN11, SLPI, SMAD3, SMAP1, SMARCA2, SMARCA4, SMARCB1, SMARCC1, SMARCC2, SMARCD1, SMARCD3, SMARCE1, SMCR8, SMPD1, SMPD3, SNAP23, SNCA, SNX4, SOCS1, SOCS3, SOCS5, SOD1, SOX4, SP100, SP2, SP3, SPG21, SPI1, SPN, SPON2, SPPL2A, SPPL3, SQSTM1, SRF, SRPK1, ST6GAL1, STAB1, STAT1, STAT2, STAT3, STAT4, STAT6, STING1, STK10, STMN1, STMP1, STOML2, STX4, STX7, STX8, STXBP2, STXBP3, SUCNR1, SUPT6H, SWAP70, SYK, SYNCRIP, SYT11, SYVN1, TAB2, TAB3, TAL1, TANK, TAP1, TAPBP, TAPBPL, TARBP2, TAX1BP1, TBKBP1, TBX21, TCF12, TCF3, TCF7, TCIRG1, TESC, TF, TFE3, TFEB, TGFB1, TGFBR1, TGFBR2, THBS1, THEMIS2, TIAL1, TIFA, TIGIT, TIMP1, TIPE2, TLR1, TLR4, TLR7, TLR8, TMBIM6, TMED1, TMED2, TMED7-TICAM2, TMEM102, TMEM126A, TMEM131L, TMEM14C, TMEM258, TMEM33, TMEM43, TMEM64, TMIGD2, TMOD3, TMSB4X, TNF, TNFAIP6, TNFRSF13C, TNFRSF14, TNFRSF17, TNFRSF1A, TNFRSF1B, TNFRSF4, TNFSF10, TNFSF12, TNFSF12-TNFSF13, TNFSF13, TNFSF13B, TNFSF14, TNFSF4, TNFSF8, TNIP1, TOB2, TOLLIP, TOP2B, TOX, TPD52, TPT1, TRADD, TRAF3, TRAF3IP3, TRAF6, TRAFD1, TRAT1, TREM1, TREX1, TRIB1, TRIM10, TRIM13, TRIM14, TRIM21, TRIM22, TRIM23, TRIM25, TRIM26, TRIM27, TRIM28, TRIM35, TRIM38, TRIM4, TRIM44, TRIM56, TRIM58, TRIM62, TRIM65, TRIM68, TSC22D3, TSPO2, TTC4, TUBB, TUBB4B, TUSC2, TWSG1, TXK, TXLNA, TYK2, TYROBP, UAP1, UBA7, UBASH3A, UBASH3B, UBE2J1, UBE2K, UBE2L6, UBE2N, UBE2W, UBL7, UBQLN1, UFD1, UFL1, UNC93B1, UNG, URI1, USP14, USP15, USP18, USP20, VAMP2, VAMP3, VAMP7, VAMP8, VAPB, VAV3, VDAC1, VDAC3, VEGFB, VEZF1, VIM, VPREB3, VPS26B, VPS54, VSIR, VSTM1, VWCE, WAS, WDFY1, WDR37, WDR41, WIPI2, WNK1, WRNIP1, XBP1, XCL1, XIAP, XRCC5, XRCC6, YTHDF1, YTHDF2, YWHAE, YWHAZ, YY1, ZAP70, ZBTB1, ZBTB16, ZBTB17, ZBTB2, ZBTB20, ZBTB33, ZBTB6, ZBTB7A, ZBTB7B, ZC3HAV1, ZCCHC3, ZDHHC12, ZDHHC18, ZDHHC5, ZEB2, ZFP36L1, ZFP36L2, ZFPM1, ZMIZ1, ZMPSTE24, ZMYND11, ZNF148, ZNF683, ZNFX1, ZP3, ZYX
